Paper: PMC11903783
Source: Rummagene, which extracts columns of genes from supplementary tables. Genes are given as human symbols even where the study used another organism, and not in the table's order.

Column: 44321_2025_195_MOESM3_ESM.xlsx-res05_DEG_BT73Mub_vs_BT73CTRL-Unnamed_0; 44321_2025_195_MOESM3_ESM.xlsx-res05_DEG_BT73Mub_vs_BT73CTRL-ensembl_ID
Genes (556): LPIN1, HK2, IMP4, HSF4, ACSL1, ALDH4A1, WDR3, DVL2, DHCR7, CDHR1, HYAL1, ZFYVE1, HES2, GCH1, PDE4DIP, HOMEZ, ARMH1, ATOSB, GGPS1, CYP51A1, GSTM4, JPT2, PCYT2, CLCN6, VWCE, DDIT4, PHTF1, RASSF5, CACNB1, SOD3, MVK, FKBP4, C1QL1, ECH1, MRPL49, ZNF442, PISD, DNAJB13, ATP1B2, PRDX5, TLCD1, ZNF425, ARID4B, DAB2IP, MXD4, PHYHIP, C1orf167, GSTZ1, EFNA1, COL4A3, REEP6, SLC26A9, PIK3R3, C17orf100, RIMBP2, SLC25A1, FDPS, RAB33A, ADGRG1, AARS1, PCYT1A, ARMCX1, EIF3G, ADM2, SFN, SKAP2, DPYSL5, CAMKV, DMTN, TMT1A, LRRC17, CHKA, KCNJ9, MATN2, NKAIN3, KIF3C, KY, SPON2, PCK2, CENPI, FA2H, PDP2, CLEC19A, KCNH1, CYB5B, ARHGEF9, ALK, TRIB3, PIK3IP1, PNRC1, ATG9B, HMCES, SLC6A6, HABP4, RHBDL2, ZNHIT2, FAM76A, VEGFA, CCDC24, CYBA, HIPK2, MSMO1, CD4, FOS, RNF212B, B4GALT5, INO80C, FOSL1, PFKFB2, SESN2, INPP5J, BRICD5, STK38L, RPE65, KCNAB2, AGTR1, NR1H3, ZNF446, KCNC1, ILDR2, HDAC6, FAM167A, GLUL, YPEL2, TENT5B, ENSA, HCN3, TBC1D17, RFX2, STARD4, ABHD4, ADRA1B, KIF7, FDFT1, FAM117A, TRIM11, NXPH4, MYO15B, PRELID3A, URB1, HS1BP3, MPND, KCNJ2, SCD, NPPA, ZNF737, KLHL24, INPP5B, SLC1A4, LSS, PLEKHG4, NEK8, AIF1L, ASNS, FABP3, IFI6, ITGB3, VASN, RTN4R, SREBF1, NKD2, RNF187, BHLHE40, PLAC9, CDKN2D, GOT1, OXNAD1, ISLR, ZBTB8A, RTL5, TBC1D4, AACS, SLC8A1, WIPF2, TIMP2, BTBD19, ZNF324, DDX56, LRMDA, EPAS1, TIMP4, SPATC1L, PLAU, SHMT1, RPS6KA5, OPTN, NPTXR, KLHL26, SPATA31G1, CETN2, NAA50, PANK1, FOXO3, CSTB, EFNA2, TXNIP, NOS3, PCYOX1, MMP15, TRPM8, DENND6B, MARCHF2, MEAK7, HSD17B12, AP1M2, RAB40C, HAVCR1, NPY, TSC22D3, RASSF10, LBHD1, WDR37, ADRB1, TP53INP2, SLC2A1, LRRN4CL, ZFP28, EPS8L1, ICAM5, GPR85, IFT20, CSKMT, SH3BP5, SV2A, EIF2AK3, TDRKH, GNG7, GNE, MLXIPL, ACOT1, RND2, FABP7, ACSL4, KLHL35, FAAH, NPC2, APOC1, CREB3L1, RAB17, ZNF385A, ELN, CRMP1, PRRX1, PGP, TRIM17, HSD17B14, CNN2, UCP2, TAF4B, ARSD, TICRR, PPP6R2, MAP3K6, VASH2, TM4SF19, ADAMTSL5, TMEM53, TMEM231, SMARCB1, IQCN, ITPRIP, SLC25A45, CCND1, PPM1K, FLVCR1, FGFBP3, ATF3, DERL3, TEP1, GGT7, ADCY5, MTHFR, SMAD9, SLC2A6, UTS2, MYCN, WBP2, ACACB, SLC5A6, SCAMP3, ORAI3, SHISAL1, DCAF11, ISLR2, REC8, GUCD1, COL16A1, HMOX1, PLK5, WFDC1, PWWP3A, KLF11, MYB, CDKN1A, EBP, PI4K2A, CLCN4, DDR2, KLF4, PTP4A3, OSGIN1, SREBF2, MAPK3, NSDHL, CUTA, ICAM1, LYNX1, RETREG1, SC5D, PTGFRN, GCNT4, ATF5, ZNF789, VAT1, CGAS, SPAG4, PRUNE2, PXMP4, SEMA4B, ARHGEF37, FTCD, NCALD, FAM222A, UQCC3, ENTREP3, NPC1, FGFR4, SMAD3, AUP1, AHNAK, ACLY, ZNF584, CCDC34, NEU1, CDKN1C, MYORG, SLC43A2, KLC4, NDUFAB1, C11orf98, HSD17B8, AMZ1, CDH22, ZCCHC24, PFKFB4, ATF4, HIP1R, SQLE, LFNG, SLC50A1, MVD, ITGB5, COA3, NPB, POU2AF1, SMIM10L2B, BLOC1S3, MEIS3, TGFB1I1, DNHD1, SLC17A5, GLIS2, CELSR3, SYNE3, GOLGA2, ADAMTS15, PC, MFGE8, SHISA4, TNK2, TMEM177, VDR, PHGDH, PLCD1, ZC3H12A, MMP17, OBSCN, THSD1, RHOB, GM2A, ALDOC, ZBTB7B, TUBB2B, TPCN1, SYNJ2, SLC25A18, SLC26A6, SH2D5, DHCR24, NPM3, IGSF8, ABR, MYO15A, KANK2, ZNF320, PNPLA3, WDR59, NHSL3, ARHGAP33, NPR2, NUDT18, PRXL2A, CNIH3, ABCD2, INSIG1, POP1, ZNF675, PBXIP1, LIPG, ASAP3, SIGIRR, ACAT2, NSUN4, PIWIL2, CERCAM, PLCH2, FZD9, FASN, BORCS6, SIX2, P2RY2, KLF15, ZSWIM4, CERT1, ARSG, TNFRSF10A, MICA, GTF2IRD2B, VWF, TMC4, SERGEF, STRA6, RIMS4, SERPINF2, SLC16A11, PLEKHB1, HSD17B7, MMAB, THOC6, LRRC75B, PPP1R14C, TMEM8B, IL21R, JDP2, PDXK, CHST5, CACNA1A, TF, HES6, BAZ2A, GDPD1, ATP2C2, SLC2A4, TUBA1C, CABIN1, TSPAN33, HMGCR, TBC1D1, LMO2, NAT10, DCAF4, SMPDL3A, POLR2G, NUPR1, ESAM, TSEN34, ANGPT2, TIE1, BAIAP3, FADS2, DACT3, CIC, H4C4, TMEM132B, STXBP1, SLC29A2, SELENOM, ZHX2, CACFD1, FAM221B, IDI1, ULK1, TM7SF2, MPV17L2, ID4, RPF2, CCDC149, MAP4, AHNAK2, CHI3L2, LMOD1, SUSD2, SLC67A1, CHI3L1, SLC38A12, AIFM1, POMT2, QPRT, PSME3, LDHD, TM4SF1, TMEM97, ACSL3, PER3, LDLR, CELSR2, PLA2G3, LLGL2, GDF15, RUSC2, FADS1, IFIT3, GRN, MAF, APC2, HMGCS1, SAMM50, TRAPPC6A, ZNF132, KCNJ10, KCNK15, ITIH1, JAKMIP2, QPCTL, ZBTB22, ERG28, SLC16A13, PCOLCE2, NYNRIN, TSPYL2, UNC13A, SERINC2, SNAI3, PA2G4, DENND10, PCSK4, PIP4P1, FOXB1, HMCN2, DYRK1B, NIPSNAP1, KIAA1671, HDAC5, GSN, IRF7, PRR18, SCARB1, VPS37D, BFSP1, CCDC171, CCNG2, OPRD1, ACSS2, PCYT1B, OSBPL7, FIBCD1
